Paper: PMC6933335
Source: Rummagene, which extracts columns of genes from supplementary tables. Genes are given as human symbols even where the study used another organism, and not in the table's order.

Column: JCMM-24-655.nxml--Symbol; JCMM-24-655.nxml--TCGA
Caption: identify the expression of crucial module genes in BC tissues. These two databases had 2**4**  Genes in Modules 2 and 4 differentially expressed in the GEO and TCGA databasesP valueEPHB1ATP6V0BFYNEPHB2ATP6V1FNRASATP6V1C1PAK2EGFRATP6V1E2aATP6V0CaATP6V0A2aPAK1a
Genes (13): ATP6V1F, EPHB2, ATP6V1C1, ATP6V0A2, EPHB1, ATP6V1E2, NRAS, FYN, PAK1, ATP6V0B, EGFR, ATP6V0C, PAK2

Column: JCMM-24-655-s004.docx-0-Genes
Caption: Taq (Takara Bio Inc). The primers utilized in this analysis are described in Table **S1**  Click here for additional data file
Genes (18): PAK2, MAPK3, MAPK8, ATP6V0A2, EPHB2, FYN, ATP6V1E2, EPHB1, MAP2K5, NRAS, ATP6V1F, ATP6V0B, ATP6V1C1, EGFR, MAPK7, PAK1, ATP6V0C, MAPK1
